Paper: PMC7679990 (part 4 of 4)
Gene lists read by software from the paper's tables and supplementary files (Rummagene). Names were converted to human gene symbols, whatever the organism studied; row order is not kept.

Column: 13073_2020_799_MOESM5_ESM.xlsx-PanALL_RNAseq-Gene
Genes (19): SP4 TCF4 BCLAF1 MEF2C ARID3A ELK3 PATZ1 THAP11 FOXO1 JUND FLI1 SMAD1 MAZ NFYC TCFL5 GATA2 MAX ERG RFX5
